Gene lists read by software from the paper's tables and supplementary files (Rummagene). Names were converted to human gene symbols, whatever the organism studied; row order is not kept.

Genes (142): ABL1 ACVR1 AGXT2 AKT1 AKT2 ALK ANTXR1 APC ARID1A ARID1B ARID2 ATM ATR ATRX BCOR BRAF BRCA1 BRCA2 BRPF1 BRPF3 CCND1 CCND2 CDH1 CDK4 CDK6 CDKN2A CDKN2C CHEK2 CIC CREBBP CSF1R CTNNB1 D2HGDH DAXX DDX3X DICER1 ECE1 EDA EGFR EPS8L3 EZH2 FAM107B FBXW7 FGFR1 FGFR2 FGFR3 FGFR4 FLT3 FOXO3 FUBP1 GABRA6 GNA11 GNAQ GNAS GSE1 H2AX H3C2 H3C3 HDAC2 HNF1A HRAS IDH1 IDH2 IDO2 INTU JAK2 JAK3 KDM6A KDR KIAA1549 KIT KLF4 KLK1 KMT2D KRAS LCOR LDB1 LRRFIP2 LZTR1 MDM2 MDM4 MET MGMT MLH1 MPL MRE11 MSH2 MSH6 MYB MYBL1 MYC MYO18B NAB2 NBN NDRG2 NF1 NF2 NOTCH1 NOTCH2 NTRK2 PCDH8 PDGFRA PDYN PIK3C2G PIK3CA PIK3R1 PRKAR1A PTCH1 PTCH2 PTEN PTPN11 RAD50 RAF1 RB1 RET RUNX3 SETD2 SMAD4 SMARCA2 SMARCA4 SMARCB1 SMARCE1 SMO SMYD3 SNTB1 SRP19 STAG2 STAT6 STK32A SUFU TANC1 TBL1X TBR1 TCF4 TERT TMEM266 TP53 TRAF7 TSC1 TSC2 TTC3 ZFTA
Column: 40478_2019_793_MOESM1_ESM.xlsx-MPILEUP_SNP-Gene_refGene
Caption: analyzed during this study are included in this published article and its Additional file **1**  Sequencing data of IVMs. (XLSX 1955 kb)

Genes (48): ABL1 AGXT2 AKT1 ALK ARID1A ATM BRAF BRCA1 BRPF3 CDH1 CIC CSF1R CTNNB1 D2HGDH EGFR EZH2 FGFR3 FGFR4 FLT3 FUBP1 GNAS HNF1A IDH1 JAK2 JAK3 KDR KIAA1549 KMT2D LZTR1 MRE11 MSH6 NDRG2 NF1 NF2 NOTCH2 NTRK2 PDGFRA PIK3C2G PRKAR1A PTCH1 PTEN RET SMARCA2 SMARCB1 STAG2 SUFU TCF4 ZFTA
Column: 40478_2019_793_MOESM1_ESM.xlsx-PLATYPUS_INDEL-Gene_refGene
Caption: analyzed during this study are included in this published article and its Additional file **1**  Sequencing data of IVMs. (XLSX 1955 kb)

Paper: PMC6716845
